Paper: PMC4851355
Source: Rummagene, which extracts columns of genes from supplementary tables. Genes are given as human symbols even where the study used another organism, and not in the table's order.

Column: pone.0153803.s001.docx-2-Gene
Caption: to analysis. Further details on trait standardization can be found in the Supplementary Material (**S1 File**)  Supporting Information.Supplementary Material.(DOCX)  Click here for additional data file
Genes (10): ZNF75D, ZNF26, MEF2B, LRP1, ZNF213, ACTN1, IGF2BP3, CFB, EIF4E, ZNF883

Column: pone.0153803.s001.docx-3-Gene
Genes (10): MCF2, HP1BP3, SHOX2, ZNF17, TMEM240, DLG1, DYRK1A, ATP2A1, IGFALS, ZNF729

Column: pone.0153803.s001.docx-4-Gene
Genes (10): HP1BP3, ANK1, LAMC2, TMTC4, QSOX1, RGS6, DYRK1A, WDR47, FN1, BOP1

Column: pone.0153803.s001.docx-5-Gene
Genes (10): NCOA4, CR1, RGS9, NEDD9, GRK2, MSH5, NRG1, CYP17A1, KLK3, IGF2BP3

Column: pone.0153803.s001.docx-6-Gene
Genes (10): LRP1, ZNF883, ATP2B1, ANK3, ZNF213, HGS, LRRC37A, CALU, CA8, BRCA1

Column: pone.0153803.s001.docx-7-Gene
Genes (10): DCC, FUCA1, LAMA2, SESN3, BOP1, ADCY9, ALPP, ALB, MLLT3, LIPK

Column: pone.0153803.s001.docx-8-Gene
Genes (10): BOP1, MX1, HOXC13, FN1, BRPF1, ALPP, FUCA1, DCC, MEF2C, RGS6

Column: pone.0153803.s001.docx-9-Gene
Genes (10): NRG1, NCOA4, ENPP7, BRAF, CYP17A1, GRK2, PPP1R12A, RGS9, SEC14L2, IFIT5

Column: pone.0153803.s001.docx-10-Gene_A
Genes (8): IRS2, SIK1, IRS1, SIK2, ISL1, IRF8, SIGLEC11, SHOX2

Column: pone.0153803.s001.docx-10-Gene_B
Genes (10): STK11, GRB10, IRF6, PTPN6, ELAVL1, PIK3R2, LHX4, PIK3R1, ROCK1, PPP2CA

Column: pone.0153803.s001.docx-11-Gene_A
Genes (9): STAT3, EIF2AK1, CLK2, SH3BP2, CLNK, ABL1, HCK, DNM2, MSH6

Column: pone.0153803.s001.docx-11-Gene_B
Genes (10): JAK1, VAV1, BCR, STAT6, EIF2AK2, TGFBR1, GRB2, LCP2, MSH2, LCK

Column: pone.0153803.s001.docx-12-Gene_A
Genes (10): CYP11A1, CNTNAP2, BMPR2, EIF2AK1, BTK, CLK2, RASA1, CRK, NFYB, MSH6

Column: pone.0153803.s001.docx-12-Gene_B
Genes (10): KIT, MOS, BCR, TGFBR1, EIF2AK2, MSH2, CYP11B2, CNTN2, PIK3R1, CHRAC1

Column: pone.0153803.s001.docx-13-Gene_A
Genes (7): GRB2, RHOA, RHEB, ITSN2, POLR3B, CLEC2D, CRKL

Column: pone.0153803.s001.docx-13-Gene_B
Genes (10): SHC4, BCAR1, ARHGAP20, ARHGAP21, RAB7A, POLR1B, RAB9A, ARHGEF7, KLRB1, FCHSD2
